Source: Rummagene, which extracts columns of genes from supplementary tables. Genes are given as human symbols even where the study used another organism, and not in the table's order.

Genes (5): COL3A1 GAPDH HOXC10 TIMP1 VEGFA
Column: KBIE_13_2068783.nxml--Gene
Caption: and RT-qPCR was performed using ChamQ SYBR qPCR Master Mix (Vazyme) with specific primers (**Table 1**)  RT-qPCR primer sequences for selected genesGAPDHVEGFAHOXC10TIMP1COL3A1

Paper: PMC9342426
